Paper: PMC8458746
Gene lists read by software from the paper's tables and supplementary files (Rummagene). Names were converted to human gene symbols, whatever the organism studied; row order is not kept.

Column: Table_6.XLS-GS_MM-probes
Caption: 0.01, Figure 9C. The correlation between each gene and gene module is shown in **Supplementary Table 6**  The correlation among genes, modules, and logical score  Click here for additional data file
Genes (2387): YPEL4, FKBP14, CILK1, ZNF184, NSUN5, LIG4, STARD5, TBC1D8, ARHGEF9, TMEM266, HSPB8, PRP4K, H4C8, GPR82, AQP9, AGPAT4, CTDSPL2, PTGDS, MUC13, HNRNPU, HAUS2, CWC22, MCHR1, NFYB, SUGP2, SIRT1, ZNF665, YPEL2, DNAL4, CCL4, PRKACB, LYSMD4, DDHD1, SNAP23, WDR82, TAF1L, PCGF6, NDFIP2, ZNF623, GP5, CIPC, CD96, DNAH7, SHPK, SIGMAR1, SLAIN1, ERMP1, POLR2K, G3BP2, ZNF197, STK38, TMEM176A, MICU3, MT-ND6, FBXO39, TRPC1, DUSP7, CMTM5, ZNF426, GPR3, SYTL3, ANKRD28, DCAF8, PRMT2, TOX, BDKRB2, WRN, GFM1, SAXO6, ZNF439, AADACL2, ERVH48-1, FAM76A, ELF1, LNPK, RGSL1, ACTC1, KNTC1, MPC1, GTF2I, FGFBP2, ITGA4, MTR, C4orf46, IFT46, IQCB1, ZCCHC14, SIGLEC15, TLE5, GRAMD2B, HAO1, SOX1, FAIM, TNFRSF25, MUC16, ERMARD, CELSR2, SYNE1, ZSCAN16, CDCA5, ZFYVE28, SMAD5, YIPF4, TNPO1, BTN3A1, ZNF385C, APOBEC3C, SEPTIN9, DHX57, HCFC2, SLC51B, RASGRP1, ZNF195, COX19, KANSL1, EXOC8, GPR101, NT5C3A, NUP62, PRM1, MAPKAPK5, KLRC4, KCTD3, ENC1, BCAR3, MORN3, CSRNP2, DHFR2, KCTD9, SMURF2, ITM2A, MED6, PABIR3, MEX3B, PRKAA1, C1QTNF3, SHPRH, KRT37, COQ6, PARS2, PLPP6, KCNQ5, TAS2R41, SPARC, GBP1, TIMM21, PEX26, C11orf21, AMMECR1L, ADM, PORCN, TMEM40, SRP54, DSC1, NUDT11, SEC23A, ABCB10, ANKLE1, CTSC, NHLRC3, PARD6B, KLHL27, ASS1, SPDYE2, MINDY2, ZWILCH, ME3, FKBP11, ZXDA, PAQR7, LYRM4, P3H4, SEC24B, SFT2D2, PLAAT4, CAVIN2, IL7, THAP12, CMTM8, MIS12, PRKCH, IL13, TPRG1, RIPOR3, ACADSB, FSD1L, ZNF587, COLEC11, ASIP, FAM81B, SSR4, TAF5L, PHLDB3, CR1, CFAP90, FAM221B, PABIR2, MLH3, BRIP1, HDDC2, MED1, MRGPRX1, RBM24, PLXDC1, OPN1SW, STK26, CUZD1, SAXO4, OPN4, CX3CR1, ZNF681, KIR2DS2, TIGD2, CFAP126, AXIN2, KIR2DL2, ZNF451, MYCT1, TDRP, CD2AP, CNOT12, DDX20, SLPI, MTURN, MYZAP, MYLK, LRRC39, CRNKL1, RAD1, SLC2A6, LARP4, HEATR3, TWSG1, TSLIG3A, HOPX, ECHDC2, CLCN6, GEMIN2, GPR20, ZNF8, ZC2HC1A, PTGER4, MC5R, GBP2, CFAP44, NADK2, MTMR12, RRAGB, TMEM65, NT5DC4, TXNRD2, NUP205, FBXL17, APPL2, GSTA4, GLT1D1, ZNF420, SIMC1, ADAMTS1, HLA-DQB2, RPS6KB1, SLC33A1, ROPN1B, IFIT5, AOC1, ATL1, SH2D2A, SFRP2, AZGP1, ZMYM5, HOXA1, OMP, TOX2, NOMO3, C3orf38, AGAP1, WDR36, ZNF540, MTERF2, MSMO1, AKAP19, TTC39B, ANOS1, SCG2, DCTN6, VPS41, ZNF791, LTK, CFAP20, COX17, KLHL7, ZFP57, CBLB, GPRASP3, GGTLC2, ANXA9, NR2C2, CCDC78, CCDC70, LPAR4, TUNAR, TMEM87A, SSX2IP, PIGM, DNAJB14, PI3, ZNF430, PANX1, IGF2BP1, ACYP1, ABCD3, EMP1, MBLAC2, EMG1, IFT38, RBM6, SMC3, ALPP, SP4, S100A12, APCS, MSANTD3, CSTF3, CTSV, MYO1A, CDCA4, HESX1, ZNF786, CCDC77, KCNN1, C5AR2, SH3BGR, RBM43, GPR174, MIEF1, LRP8, KIF21B, FIGNL1, CLDN12, HMG20A, NDC1, ZBED8, TNIK, GZMB, DSC2, KRTAP13-1, SYT11, EMC2, ZCCHC8, ZHX2, MRAS, ATAD3C, USP31, PAQR3, RNF168, KRTAP2-1, NLRC3, CD200R1, TC2N, CYB5D2, TMEM14A, MYO19, SFXN1, WASF1, H1-3, ZC3H6, CFB, SMC2, CCR5, AMIGO2, H2BC17, ZAP70, MYSM1, SMG8, KRT3, SCYL3, KLRC3, PDIK1L, KLKB1, SAAL1, CASP7, SEC24D, CCSER2, AKT3, THBS2, NDUFB1, DCLK3, KLRD1, LIX1L, ZKSCAN5, CLEC1B, PPIL3, PCSK5, IL5RA, ZNF600, SNRPD2, ANKRD55, RAB27B, RAB7B, NBPF3, TRIM61, NAP1L3, RPS11, PLEKHA7, SRSF11, CCDC138, KIFBP, ANAPC10, ZNF793, MTRFR, SACS, SMCO3, USP1, RNF133, EIF3C, MAN2A1, METAP1, KCNRG, GPD1L, PRKD3, SGPP1, ZNF286A, GNGT2, BEND2, THAP6, HAX1, PDP1, EXOSC10, NAP1L5, PROSER1, ITGA10, EBAG9, CHURC1, LDB2, IL17D, ZNF654, ERI3, HOXC4, ZBTB40, C8G, C1QTNF12, MRPS27, RNF125, ZBTB6, ZBTB16, GRID2, PTPN4, GNG11, ULK3, RPA4, BOLA1, NKG7, ATP8B3, ZNF322, PSMD3, SLC35F4, PCMTD2, CNTRL, PRPF40B, BOLL, PTCD2, PLCL1, IFNA7, ZFP3, ZNF224, RPS29, WNK4, DOHH, SLC35D1, EHBP1, CSPP1, STON2, LCORL, ZNHIT3, TMEM184C, PPIL4, CNPY2, SMARCAD1, CYCS, AIRIM, ABCB1, SCFD2, SPATA12, FAM171A2, DCST1, NET1, TBCE, CSTF2, NLK, SLC26A2, MRC1, BLOC1S6, FANCL, MPP7, RELCH, CDR2L, TRMT10A, HSPA2, GK5, PPP1R3E, GXYLT1, B4GALT4, RORA, TMEM151A, MRPS30, FSCB, ZNRF3, CDC23, CORO2A, DNM1, ZNF45, AKR1B1, SCOC, ZNF304, CLEC4C, GLYATL2, WRAP73, PKD2, CXCR6, BATF2, AVPR1A, GIMAP8, SLC35A5, IQGAP2, IMPACT, CHD9, MTHFD1, ATG14, CARNMT1, FITM2, ZDHHC8, HCN3, ZNF57, SYCP3, ZNRF2, PELI2, S1PR1, PRSS23, WDR54, MIER3, BNC2, CCDC18, UBXN2A, CIBAR1, DAB2, PBX3, CEP72, APIP, UBE3D, ZNF770, ALG13, SYT17, ZNF655, OGT, DGKE, MASTL, TXNDC16, CD163L1, ZNF792, TENT4A, HYAL1, MAGEA1, LSM5, PYHIN1, SLC41A1, BTBD18, SPAG17, CCNT2, SPINK13, ANKRA2, ZFP90, SLC17A3, RBM7, PATL2, PDGFRB, TPGS2, PAM, NIFK, PSMG1, UFM1, CCL28, ESF1, CXCL3, TVP23B, MAPRE2, LPAR3, YTHDC2, TCEAL1, UBQLNL, SPRR2B, MBTD1, VMP1, ACBD5, PDCD5, PPP2R2B, OR5P2, SERTAD2, EPHX2, NEXN, GPR155, H1-8, NCAN, METTL14, ELP1, CYP4F22, LPIN1, LIPH, INTS2, FBXO32, ENOPH1, CSTB, NUBPL, TPRKB, SEMA4C, PDGFA, GPR180, MRPS14, RHOBTB1, SMG6, PTCHD4, TCF7L2, PBRM1, MMRN1, CD38, COG2, UBE2V2, R3HDM1, XCR1, PSTPIP2, PGAP4, ALG10, KLRG1, TTC23L, PRIMPOL, CCNJ, CCN6, ATOH1, ZNF813, SMOC1, APOL3, SLC25A45, TCEAL8, DRC12, EXTL2, DNAAF11, CCNH, ZNF83, CC2D2B, FYTTD1, RTL5, LRIF1, ZC3H12B, KATNIP, TMTC3, RBL2, GNPNAT1, NFX1, TASOR2, GAS1, ZNF624, MYH7B, NKX6-1, POLI, CST6, PDGFD, MARF1, MLC1, PEAR1, CEP85L, CAAP1, GTF2F2, WDR3, TAS2R16, ZNF230, NAPB, TEX19, DNAJC1, PRSS50, EAF1, DUSP5, TAF6, CPED1, LTBP1, ICAM4, AKAP9, ZNF670, CLOCK, CBLN1, KLHL34, NUDT21, SYN3, MRTFB, ZNF530, IL31RA, KPNA2, MSANTD4, MORN2, CYP4F12, ACTR5, RASA2, METTL8, ENPP4, CARNS1, BTBD8, C17orf58, FAM169A, CYSTM1, MED11, TMEM207, CNTD1, ADRB2, RAB9A, SLC39A6, LURAP1L, NAA25, UAP1, TCEA1, DUSP19, RBM4, LDHD, OSGEPL1, ZNF17, CEP76, TBX21, DECR2, RNFT1, EPG5, MBIP, CCR9, GUCY1B1, COMP, SAR1A, CEPT1, BRI3BP, FMR1, GNAI1, SSBP2, CCL20, NSUN2, DUSP11, SIRT4, DNAJC21, LACTB2, SMC5, FBXO8, MAX, PPIL1, BTNL2, HHATL, MAN1C1, TECPR2, MAD2L1, ZNF441, ENOSF1, SLC15A2, SACK1F, LIN54, B4GALT6, PSMA5, BRD7, PPP1R8, SPPL2A, CRYAB, C1orf52, CHI3L2, MAGEA11, FAM43B, ZNF618, GPRC5D, URGCP, C5orf63, OSBPL5, NAA40, ASPM, ODF2, SPRY2, EVA1C, PTS, EIF3M, OTUD3, C15orf40, CLINT1, BCO2, ZNF234, DNAJB9, MC3R, CLIC3, SFRP5, SPG7, CHN2, GCH1, IFT88, MTERF3, TAF10, GOLGA8A, C17orf67, RNASEH1, MCFD2, BCL11B, GOLGA1, TMEM225, PPTC7, CRIM1, RAD51AP1, CA2, NHLRC2, JMY, CLDN16, TRAPPC6B, SUV39H2, ZSCAN26, ALDH16A1, ZNF469, APOBEC3F, ETFA, CCNA1, NCAPG2, CCT6B, MRPS33, IL13RA2, VPS26A, SOHLH2, PLBD1, CPAP, SUCNR1, XRN1, CKS1B, GABPB2, TUBB1, MMP7, RGS17, GALNT12, ATAD2, CAPN7, GZMA, TMA16, PRKRA, ATP8A1, ZKSCAN8, ARL6, FFAR2, ZNF91, SLFN13, RBM39, H4C13, XAGE2, TGDS, RANBP6, KRT14, UNK, HSD11B1, LMOD2, CLIP2, LRP12, SLC12A2, THUMPD2, SEPTIN6, WEE1, ZNF518A, TMEM41A, FAM111A, EMC3, BSDC1, ADCY7, ZMYM6, UBXN8, PCID2, GCAT, RAPGEF6, FOXS1, MYBPC3, GOLT1B, LAX1, RAB3GAP2, FBXO5, DIPK1A, HYLS1, UTRN, INSIG1, EHD3, COLEC10, BTBD3, TTYH1, TUBB4A, NMT2, BHLHE40, WDR11, TRPM4, EIF3L, LPAR5, CLK1, INPP5E, FCRLB, HASPIN, YTHDF1, IMMP1L, ANGEL2, POLR2G, DTHD1, MAVS, ERVV-1, KCNJ15, SLC20A1, ENPP5, CTDSPL, KIR3DL1, GNLY, CHD6, CSF2, TSEN54, GEM, LRRC40, FAM76B, ZNF829, ZNF19, TBC1D8B, FOSL1, SPATA31G1, INVS, NUMA1, FEZ2, RHCG, ARMCX1, ANKRD36B, DORIP1, RCN1, SLC2A4, VAMP8, BNIP3, MTO1, TSHZ2, SLC25A25, GOLGA8N, HLA-DPA1, ACADM, BRWD1, LIMA1, POLR3F, SLC17A2, API5, TRAPPC13, FAM47E, OST4, RBIS, POM121, GPRIN3, MPV17L, DLL1, IL1RAPL2, MEIS1, IRAK1BP1, KIR2DL5A, KLHL23, RBM19, CEP78, PYROXD2, KHDC4, MRPS31, SMKR1, CTTN, FNBP4, KCNA7, DHRS9, DISP2, LMNB1, EOGT, CMC1, KIR2DS4, FASTKD4, YES1, HSPB3, ZNF880, ATXN7L2, RBM25, RHBDL1, HPS4, IL22, MAN1A2, TIPE1, CEP20, STARD9, TENT2, ADGRD1, FDXR, MYEF2, NKTR, ARL13B, KLF12, MSANTD2, SPATA4, UGT1A6, ASF1A, MINPP1, DONSON, REG3A, NPC1, NCR1, ACSF2, USP54, MTCL2, PRKAR2B, SYNM, TMEM128, SPIN3, C20orf173, SKIC3, G6PC2, FEM1B, SENP7, SLC25A40, ZNF615, GPR18, TMEM200A, MFSD8, PSKH2, SFPQ, AK3, GLIS3, RADIL, PPIP5K2, APOLD1, CDKN1B, TRIM68, NEMP1, SLC30A7, MPHOSPH9, CABLES2, P2RY1, ZNF367, ACAD8, PIGB, ZDHHC13, ATP6V1H, MCUR1, FAM110D, RARRES2, TTC22, TAS2R4, MDC1, HJURP, PFAS, MINAR1, FPGT, SPOCK1, RAMP3, C19orf12, ENTPD7, SPEF1, HOMER1, KIF3A, MYO6, DUSP28, KRTAP5-2, ERICH4, PPP1R14D, MED17, UBL4A, CENPU, PLPP1, GTPBP8, ABHD16B, CARD11, F2RL3, USP20, VIRMA, LRRC52, SERINC5, DPH6, HSD17B3, GOLGA4, HERC2, HIBADH, RPL10L, HELQ, MS4A12, ATG16L1, SLC4A4, GCNT3, PTPMT1, ITPRIPL1, BAG2, CRHBP, TMEM267, JHY, NWD2, PROSER2, GALT, SEC23IP, B3GALT2, NUP43, ASTE1, APOL6, DEXI, USP47, RPP38, SEC22A, CRYZL1, RIPK2, TCEAL9, CDC7, BCL11A, C1orf198, MTA3, CTPS2, MYOF, GBP5, ARNT2, AUTS2, TACR2, POU6F1, HAUS1, GTF3C2, MOB1B, RBM12B, ZG16B, RBM3, STX17, SLC5A3, COPZ2, CYBRD1, AACS, IREB2, RALGAPA1, B3GAT1, SEPTIN11, EZH2, DSP, BEX4, PHLDA1, DEFB129, EXOSC8, DENR, MT-ND2, ARSL, PEG3, C5orf22, CBR1, SLC39A2, MRPL50, DDX60, SVOP, IRS4, PGAM2, PHC3, GGTA1, KCNH2, STARD3NL, ZNF563, CDH18, ZNF573, PDE3A, POLR3K, NARS2, KLHL36, LHX1, PRRT2, ZNF165, RTP4, SLC35H1, DIP2C, ZDBF2, PGM3, TAGAP, GFI1B, TRIM59, LINS1, NHS, LRBA, SRFBP1, LRRC14, ZNF326, RSPH3, TTC14, HACD3, ZNF415, NR1D2, PRICKLE1, ETFDH, ANKRD33B, ZNF510, METTL3, SP140L, CFAP95, PLRG1, MIGA1, IPO9, DENND2D, ZNF569, GGT7, AASDH, CD47, RRP15, CCDC51, SLC9B2, MCUB, CYP20A1, EPB41L3, MED13, NEDD1, AMELX, TMX3, PPP1R14A, TFPI, CCDC102A, CFAP57, ABHD6, INSIG2, PIGG, ZNF302, SIAH1, ARMC1, SLC7A6, ARHGAP12, TMEM161B, ATP6V1G2, PNPLA4, SERP1, KLHL42, ARPP19, MGLL, CTSL, EEA1, PLEKHF1, ABCD2, SLC35B3, TMEM168, CCDC117, PAXBP1, FAM117B, FANCF, FNIP2, FOXD1, HMGB4, SLC35A3, GPATCH2, C1QBP, HAUS6, BDP1, KLHL20, CCDC88C, DEFB123, KIFAP3, MRGPRF, MON2, TIPIN, TSLIG3B, ZNF831, YAF2, FER, C1orf21, PDP2, H1-1, TRAPPC2, GLCCI1, PIK3IP1, RBBP9, RIC8B, IFT81, SACK1D, AGAP4, TSPYL5, ADAMTS5, CCDC148, LRRC8D, CRB2, CCDC8, ZNF141, HNRNPH1, MSTO1, CEP68, ZFTA, PUS7L, SLC38A9, RELN, AMDHD1, DMXL1, HTRA4, CTPS1, KDSR, FAM135A, GJD4, CYP1A1, ZNF507, TTC9C, S100A9, ZFP14, TMEM219, GDAP1, SPDL1, CFAP36, MCC, AMD1, ANXA3, ERVW-1, FUNDC2, SLC32A1, GPALPP1, GIMAP6, BTNL3, MUS81, TAF5, GLIPR1L1, NOA1, MLLT11, DNAJC24, EFNB2, POLE2, PDE3B, MAML1, ASAH2B, ISOC1, DDX43, POGLUT2, MAP4K5, C5orf24, EIF5A2, GAN, SLC18B1, ZNF23, GCSAML, SLC26A11, ZNF10, NEK8, PLEKHG6, SMIM7, ADGRG1, ZNF550, TCHH, TAS1R1, SAV1, POU5F1B, ZNF383, CCND2, MAGI3, S1PR5, ABRAXAS1, TMF1, ZNF682, UPK2, GRIK5, PAPSS2, ETNK1, SOCS5, HNRNPA1, RAP1B, TH, MTIF2, KNSTRN, ZNF217, UBA5, GORAB, ATP8B2, ASNS, SINHCAF, SIDT1, SLC51A, ZNF43, KLF4, ARFGEF1, SPX, ZNF567, PSMD11, CREBZF, ERV3-1, EXPH5, SMIM1, WDPCP, NXT2, TRMT11, CCDC174, CMTR2, ANAPC5, SNX16, CABP5, ZNF257, PHTF2, TRIB2, OBP2B, CEP95, SEC22B, PROC, ADGRA2, NIPA1, SCRN1, HCRT, TMC8, XPO1, CCT8, RSL24D1, RND2, NFATC2IP, SCML1, RRM2, MED7, TCF12, NDC80, PLA2G4A, ZHX1, TRIT1, ZNF584, RGCC, BTN3A3, ZNF708, SH2D1B, D2HGDH, MAP9, SCARB2, CFHR2, ZNF546, GCLM, MEPE, SULT2B1, SERPINA4, ECHDC3, ZNF606, NFS1, CCAR1, CTC1, OR10H2, CRYBB2, KCNMB1, MRFAP1L1, LYRM7, NUDT15, RHOBTB3, ZC3H12C, ASPHD2, PIGU, MAS1L, PRL, GTF3C3, EPS8, TMPRSS4, PTK2, ERCC4, LIAT1, CRIPT, FAM20B, GDPD1, BFAR, STK39, NUAK1, ZSWIM9, TOGARAM1, CEP44, APOL5, PTPRN, PRPSAP2, SLC16A10, CASP8, GPRASP1, PPBP, RBMX2, ZNF823, NOG, ATXN2L, LMBR1L, PDCD4, SMC4, DDX55, UMAD1, TMEM18, SATB1, SLC35G1, MZT1, TMCO4, CRY1, TG, SLC25A53, GUF1, H2AC15, PDZK1, UST, ARL4C, PAEP, DDHD2, MRPL39, MAN1A1, TAF1D, CD247, PPM1K, LAMP3, PRKG2, MYOG, UPF3A, EFR3A, ZNF548, GP6, XIRP2, CLU, MS4A5, LUC7L, ZC3HAV1L, MELK, PADI3, HTR1B, LPL, XRRA1, TNRC6A, CLN8, ZNF75D, AASS, DHX29, PTGDR, ZNF235, CORO6, PRTN3, CLEC2D, DCUN1D3, RRN3, MGA, TMED2, GABPA, RABGAP1L, RPE, PALMD, TTF2, NT5DC2, ZFAND4, RBP1, POP1, ZNF800, TRMT13, SECISBP2L, ALMS1, HSH2D, MRM1, PDZRN3, HPGD, SCAF4, RPAIN, FUT8, EML4, TBC1D15, ZNF14, TRAPPC11, EID3, SEC14L5, RAD54B, STAT4, RPGRIP1, FAM78B, CCL5, NEO1, CYP4F2, ADRA1B, TIMM23B, WWP1, FOXE3, CNOT4, KRT80, RUNX3, MIER1, H2BW2, DPY19L4, C10orf143, ARL15, PUS10, TMEM220, GHRHR, UBP1, ATF1, UQCC1, ZBTB22, SSBP1, DGUOK, RBSN, L3HYPDH, ADGRL1, DOCK10, ADAMTSL5, GAR1, SPRED1, TMEM255A, LHFPL5, PLA2G2D, SAMD3, RBM11, SLC24A3, TCEAL2, TOM1L1, ANGPTL7, SMUG1, ZMYM1, SDHB, SDHAF4, SCRIB, PRORP, FANCI, ZNF689, UQCC6, PARP15, SPCS1, MFSD6, CXCL5, CCZ1B, N4BP2L2, TTC5, RHNO1, ADAM12, DROSHA, PURA, DNMT3B, HIGD1A, PNLDC1, STARD4, WFDC13, C6orf120, SUZ12, PYGL, DBF4, DLG5, CCDC6, PMAIP1, DUT, CYP4F8, C20orf96, EIF2B1, FLVCR1, SARM1, PRF1, INPP5F, GPR83, DIS3, PIF1, OPN5, UXS1, GALNT8, PNPLA5, ALDH1A1, HIVEP3, ATP5PB, FITM1, SHROOM4, TUBGCP4, GABRA6, BAAT, P2RY12, CENATAC, KLHL24, LIAS, PNKP, TMEM192, PPFIA4, ANO6, HIGD2A, ZNF850, CCNA2, H2AC8, ALKBH8, SNX5, ZNF75A, ARMC2, ZNF678, NUP160, TEX36, ARHGAP5, PRUNE1, BCL9L, GPRC6A, SETBP1, TEFM, MSN, CIMIP1, SUCO, CSNK1G1, NDUFAF7, RIOK1, ZNF225, ANGPTL6, AEBP2, GRIA1, KLHL28, IFITM3, OSMR, GBP3, PATE2, C3, MS4A7, UNC50, ZNF669, AGT, TMEM245, HAMP, ATF7IP, CD6, FANCM, GOPC, GPR19, BTG3, GALNT14, TIA1, PLAC8, SNPH, WHR1, DRAXIN, NCAPD3, TMEM45A, ZNF470, OTOR, DBR1, INTS10, ACTL6A, ZNF780B, DMAC2L, SCNN1D, NOM1, IL15, PHOSPHO2, CENPC, LRRC3B, TAPBPL, ENGASE, N4BP2, ISCA2, INTS7, SPMIP4, DNAH17, ZBTB3, TRIM13, IL12A, SREK1IP1, TMEM200B, CDKAL1, USP30, IKZF3, CHST4, SEMA3G, RSKR, ZBTB44, RABEP1, FCF1, RACGAP1, LRCH3, MORN5, ASAP2, SYMPK, SPOCK2, MRPL21, ZBTB41, SLC52A1, C14orf132, ACP1, NOC2L, TMEM145, GUCY1A1, EPM2A, TTC19, IRF3, RPS6KA5, MRPL19, OSTC, LEAP2, NEDD4, PRDM4, NUP107, SFTPD, CEP70, SLFN11, CASQ2, COX7A1, HOXB4, TNN, GNE, FAM124B, PPP1R36, PRMT9, B3GALT4, DEFA5, NIBAN1, LRP6, GRIP1, BICDL1, PTCH2, RPAP3, WNT8B, HIC1, CBX8, RFXAP, PTCD3, P4HB, ADIRF, HOOK2, IFT25, CMTM7, TMEM92, GIMAP7, SEC11C, F2R, NDUFA13, TMEM121B, DNAJC15, STEEP1, POGLUT1, YPEL1, NR2C1, PRKAB2, NAP1L2, ITIH2, RFK, BCAR1, UBE2T, SLC25A32, WDFY1, PCYT1B, FRMD3, ALKBH4, ETAA1, OLFM2, TTC33, FRS3, ERCC6L2, CDK20, AKAP5, ETV2, CFL2, TNKS2, FBXL14, FAM161A, SPIN4, RCN2, CUL5, ZCCHC7, TRIM56, ZNHIT6, HOMEZ, TMEM38B, TSPAN31, PDE12, KBTBD6, CCDC38, RFX7, CEP104, KLRF1, GABBR1, HTR1D, C7orf33, RNASEH2A, STRN3, TNNI3K, ADAT2, RAP1GAP, CEP192, DNM3, AGMAT, SNX8, FZD6, MAMDC4, HMX2, ZNF711, ZNF449, ZNF232, DCP1A, NOTCH3, H4C4, ZFP69B, KIZ, H2AZ2, ZBTB39, ABCA5, GBP4, RBM5, CKAP2L, LACC1, MBLAC1, IL21R, RPS5, PHKA1, LCMT2, RAPGEFL1, E2F6, INSC, TAF1A, TMEM64, PDS5A, RNF175, GALNT3, CBR4, ANKRD13C, PASD1, SUCLA2, RFPL2, DENND4C, ZNF485, DCAF16, ARMCX2, LSM11, THRAP3, FOLR3, AZU1, SYNE3, MSC, USP44, DLAT, SAXO5, BLZF1, OFD1, GLMN, LAG3, ZBTB21, ZMYND12, HEATR9, ZNF431, DNAJB4, RNFT2, TMEM243, CHGA, C19orf73, CD226, CRYL1, LUC7L3, TCERG1, METTL25B, CCNC, SNIP1, DFFB, AMOT, HOXA3, RAB33A, VMO1, PGAP3, ZNF121, USP34, FYRD1, SLC11A2, PCSK7, SLC30A8, PPWD1, GFPT1, OCM2, RBBP4, IGF2BP3, KLRB1, CLHC1, PDZD4, PRAG1, MAOA, IFT172, ADGRG4, ANKHD1, DHX36, COQ10A, ARHGEF5, PNLIPRP2, KCNU1, FBLN5, SOS1, RRAS2, ALKBH6, RPL39L, ACAT2, ZNF284, GNPDA2, LANCL3, MBNL2, ZNF26, TXK, PIK3R1, TMEM263, AKAP11, CLTC, CARF, REST, KICS2, C5orf34, NUDT19, HSD17B7, ZFYVE27, FASLG, PRC1, VN1R5, ASB1, ELOVL6, GSDMB, PTPRO, TSPAN33, LRRC69, LOC100129098, NIP7, G2E3, RDH5, ZBTB20, EEF1AKMT1, SERPINI1, SAYSD1, DTD2, NIF3L1, MMUT, PTPN22, SULT1B1, TP53RK, CASP8AP2, SPAG5, ATP1B1, SPAG1, VIT, FGFR1OP2, VKORC1L1, ATP8B4, GNA12, CYP26A1, TSHZ1, USP37, SLC27A2, NUF2, PRPS2, NUDT13, VPS13C, HMGXB4, WDR89, KIF21A, LGMN, ZC3H14, TPP2, CEP170B, ZNF680, FAM13B, FGFBP3, UBE2Q2, NRIP1, NDUFS4, ANKRD46, ADSS2, TFDP2, RMDN1, MAFK, MATCAP1, GP1BA, SERPINA7, TMEM186, FBXL4, ITPRIPL2, RPS24, SYTL2, REL, NFE2L3, PDE8A, C17orf75, ZNF480, CIAO2B, LLGL2, PPM1L, EGF, PFDN4, RABGGTB, RO60, NKD1, AGR2, NSUN6, PBLD, PRMT6, NKAPD1, ESYT2, SGCB, EEF1AKMT3, PPRC1, AKR1C3, PIBF1, MYBL1, DSCC1, SH2D1A, VN1R1, MATK, TMC6, PCLAF, PLEKHG4, TMEM39A, C4orf17, TSC22D1, GOSR1, POGLUT3, GSPT2, EOLA2, ENHO, MNX1, TRIM22, MMP21, CLCC1, NCOA6, NPNT, SLC28A2, RNASE2, ZNF200, ADH5, GRB14, TSEN15, ZNF585B, TRMT6, USP45, RUNDC3B, ANGPT1, PLEKHA1, IFNG, LRRC4B, MEN1, NDNF, DENND11, CC2D1B, AHI1, ZNF354B, SEMA3B, LBH, CAV2, BICD1, TRIM23, CCDC142, MTX2, BBX, GSAP, CDNF, RGS18, SLC6A16, DBT, WDR49, CIDEA, MTRES1, TIMP4, PLLP, ANKRD23, TBC1D10A, CDKN1C, KRT2, ZNF626, TNFSF4, PGLYRP4, MSX2, PRR5L, POGK, SERPINB7, KCNK13, CYP4V2, DHX15, DDN, PROS1, ITGB3BP, CD7, TMEM70, OTUD6B, ZNF468, LIM2, LNX1, ZXDB, MYOM1, USP51, CCNYL1, ZNF529, KAT6B, GTF2IRD2, METTL2B, NMD3, MAML2, ERAP1, ESCO1, RECK, TMEM17, INTS11, PIGA, IL2RB, GTPBP3, MKRN3, CIART, KLF8, ABRAXAS2, SLC38A6, TMEM268, CNN2, SLF2, FOXN1, CNMD, FEZ1, THAP5, SYNGR3, ENPP2, LARP7, RNPC3, CAPN11, RAB39B, CTSO, HELB, POLR1F, BCOR, PLAGL2, RTKN2, RINT1, RNF115, MLLT3, PYROXD1, PNLIPRP1, ZNF644, PROCR, KCNE5, ADA, TNFRSF21, GRAP2, SH3BGRL2, GPR183, SCAF1, FAM3C, HPCAL4, SELENOO, TM4SF20, WNT1, PRKCQ, TRAPPC10, MUC17, HPD, IKBKB, TSPAN7, NOL8, ZNF566, KPNA5, POLR2B, CRIP3, ETS1, KRT72, NAPEPLD, SLFN5, PPP2R3C, ALX1, PRMT3, USP53, PSD3, GON4L, ZNF597, RIN2, TASP1, PDHB, CYTL1, SPIN1, HOXD8, PDK4, SPMIP6, FAM168B, KDM5A, PTBP2, ASGR2, PIGL, TADA1, SENP1, MRPS9, WDCP, PSPH, MRLN, KBTBD8, DET1, HCRTR1, EID2, ZBED3, PGRMC1, PCDHGA10, EZHIP, ABCB8, CCL19, ACOX3, ACTMAP, CPO, RCAN3, OR12D3, KRT33A, USP36, CHST10, GNAZ, ARHGAP42, ZNF565, BET1, FMNL2, H4C7, OXR1, AK6, KCNA3, SLAMF7, PDCD6, ZFAND1, BMP6, LRR1, SNAPC3, EXO1, TMEM171, TCAF1, SLC39A10, ZBTB32, TIPRL, GIMAP2, CHD1, MTMR11, FATE1, BMX, TGFBR3, TRAF3IP3, KRIT1, ZNF585A, CLEC1A, NME5, HOXC10, HYKK, AHR, ELOVL7, PUM3, TTC8, PSMA2, LIMS1, PCOLCE, SERPINH1, CEP97, FAM162B, CENPL, ZNF320, TBC1D32, CXCL10, SLC9A6, IL4R, RAD9A, ZBTB11, PLA2G12A, RUFY3, PCYOX1L, FUBP3, NAF1, FASTKD3, MTREX, ERLN, CLIP4, KIAA1586, POFUT4, TMEM63C, DDR2, VEZT, ST3GAL5, PLAAT3, PRPF38B, IFNA17, AIG1, TSC1, GALK2, OR10C1, ZNF506, TAB1, ORMDL1, CDC37L1, CST7, OR7A17, KRT84, NMRK1, MIA2, SLC25A36, LMAN1, IL12RB2, WDR75, LARS2, ZNF780A, PIAS3, CTSK, CROT, MARS2, ZSWIM5, HES5, GATA3, ACSM3, ZC3H8, POLG2, MAP4K3, STAT1, WDR5B, CRYZ, NEK10, PNMA1, TUBGCP5, ZNF675, LRFN3, TPPP3, ZNF512B, PTPRM, BCR, PPP1R16A, SSTR5, MMD, BPNT2, TUT4, BRINP2, SLC35D2, DYNC2LI1, TCF7, CCDC186, NMUR1, ELOVL4, TRNT1, INTS14
